Paper: PMC4172632
Source: Rummagene, which extracts columns of genes from supplementary tables. Genes are given as human symbols even where the study used another organism, and not in the table's order.

Column: pone.0108287.s001.doc-0-Gene_name
Caption: in patients undergoing IVF, comparing alleles frequencies between patients with RIF and control group (**Table S1**)  Gene polymorphisms reportedly involved in embryo implantation. (DOC)  Click here for additional data file
Genes (6): HLA-G, PTGS2, VEGFA, SERPINE1, FSHR, TNF

Column: pone.0108287.s003.doc-0-Gene_name; pone.0108287.s002.doc-0-Gene_name
Caption: The PCR efficiency ranged between 91.8% and 100% (**Table S3**)  PCR efficiency. (DOC)  Click here for additional data file
Genes (9): ESR2, AMHR2, ESR1, AMH, FSHR, SERPINE1, VEGFA, HLA-G, BMP15
